Source: Rummagene, which extracts columns of genes from supplementary tables. Genes are given as human symbols even where the study used another organism, and not in the table's order.

Genes (296): GADD45G, CXCL5, NELL2, TMEM14C, H2BC18, HR, TMPRSS9, ALOX15, OLFM4, TMOD2, ORM1, TC2N, PF4V1, PTP4A1, BCL6, CR1, ZSWIM6, PPARG, KIAA0319, CYP1B1, C5, CDH1, RFX2, VNN1, LOXL4, CRISP3, GCSAML, TRIM9, GRIN3B, CXCR3, TMIGD3, TMEM88, SLC2A3, SLC8A1, RNASE2, RNF182, CPNE7, TREML4, CD3D, KNDC1, XKR3, SLC29A1, ADM, RGL3, HBB, APOBEC3A, SMPD3, CEBPB, UBASH3A, NR4A1, SEMA6B, NECAB1, TRIM25, G0S2, TMEM263, MAST4, IL18RAP, GABBR1, JUNB, AHI1, NAV1, RNF39, PIM3, LTF, XCR1, TBC1D12, SLC11A1, NSUN7, CSRNP1, SLC35A1, BEST1, MBD6, C17orf107, OSM, KLRC2, RNF10, CRABP2, GZF1, CCDC17, SHROOM2, ITGAX, SPATA31H1, MAPT, TMEM119, SIPA1L2, NBPF26, ELANE, OLIG2, CLC, MMP25, GRIP1, SPX, DDIT4, GAL3ST4, CD300E, NFKBIZ, DOCK4, HAAO, CAMP, HK3, SAMD8, NR4A2, COL9A3, NINL, C1orf226, GNG11, IL10, AXL, PALS2, VWA7, NAPRT, TYW2, TLR5, PLA2G4C, KCNC4, RUFY4, UPP1, DUSP1, HBEGF, IL1R1, IL4R, CNTNAP3, EGR2, CCDC71L, SOCS3, KLF10, SLC12A1, SERTAD3, TMEM156, IER2, MIDN, EIF4A1, LCN8, IRAK3, TTC34, YBEY, CCL3, CD8B, RGL4, SIRPB1, LIAT1, H1-2, GBGT1, TBC1D3E, RPS26, ANO5, CD300LD, CXCL1, DDAH2, FAM209A, GSDMD, AZU1, CCDC144A, HLA-DQA2, ADAM9, RGPD1, HOOK2, ITM2A, GRIK1, SLC22A4, U2AF1, IFRD1, BCL2A1, KIF3C, CACNG8, CACNA1E, PLAU, ADORA3, BTBD19, CHI3L2, ANKDD1A, MROH6, ASPH, CNR1, ADAMTSL4, ZNF281, SPNS3, H2AC20, IFI30, VENTX, TRIB1, CCNA1, SH3PXD2B, CCR4, LIPN, PLXNA2, TNFAIP3, CCR7, CROCC2, HSF5, FLVCR2, SLC12A9, FSD1, GRIN2D, SIT1, GPR42, RRAS2, GFRA2, ZNF683, GPR171, ANG, FAM20A, MUC20, NOG, OPLAH, ACP3, CC2D2A, MYBPC3, OLFM2, NXF3, TSPOAP1, NHSL3, PCDH8, IER3, PRSS33, BTG2, AREG, ANKRD34B, OSBPL1A, CTSH, GOLGA8Q, EPHB4, DHRS13, CACNG6, EGR3, CTSG, B3GNT5, PFKFB2, SIGLEC8, CIMAP1B, SULT1A1, NTNG2, MYOM2, GADD45A, CEACAM8, PLOD2, QSOX1, MICAL1, TBC1D8, HAPLN3, KIAA1958, DEFA3, DNAJB13, TENT5B, SMIM38, TRIM32, MMP8, DEFA4, NFKBIA, NLRP2, VASH1, NQO2, MYO10, EGR1, EDAR, HECW2, SIGLEC14, GCNT7, SYP, CD40LG, BEND2, FAT2, IQCN, CFAP46, ARHGAP31, SLC37A3, CD3G, PLK3, ZFP36, PRSS57, HRH2, TDRD9, LILRA6, COL18A1, PTGDR2, NBPF10, MMP24, KCNG2, PLXDC1, ZNF629, TBKBP1, SAT1, CD200R1L, CNIH3, CYP27A1, TNFSF13B, DDIT3, LOC102724428, TNNT1, KCNS1, JUN, ZMYND15, CAPN13, PTGS2, HLA-DQB2, CHIT1
Column: 12672_2022_560_MOESM2_ESM.xlsx-PR_beforevsPD_before_deg_all-gene_id
Caption: Additional file 2

Genes (296): RNF10, DEFA4, CCR7, SLC2A3, APOBEC3A, HBB, DUSP1, CC2D2A, PTGS2, CAMP, SAMD8, PRSS57, HAAO, GCNT7, ARHGAP31, OPLAH, TMPRSS9, NAPRT, G0S2, ADM, TTC34, CD200R1L, KLF10, SOCS3, RPS26, CXCL1, GAL3ST4, CHIT1, DHFR, GRIN3B, IER3, FAM20A, TMEM14C, CROCC2, SIGLEC8, PTGDR2, VWA7, MIDN, NXF3, NFKBIA, MBD6, C5, H1-2, ALOX15, HLA-DQA2, GRIN2D, SIGLEC14, BEND2, AHI1, PLAU, NINL, CIMAP1B, SLC35A1, SAT1, CPNE7, RUFY4, ITM2A, ADAMTSL4, CNR1, IFI30, ZFP36, MYOM2, OLIG2, SIRPB1, PLA2G4C, KLRC2, TSPOAP1, CACNG8, PTP4A1, TBC1D3E, H2BC18, GPR42, SEMA6B, SERTAD3, ZNF281, GPR171, MROH6, TMEM156, VENTX, KIF3C, B3GNT5, CACNA1E, XCR1, PLK3, ADAM9, TMEM119, MMP8, KCNG2, NLRP2, CCDC71L, GABBR1, RFX2, EGR3, DDIT4, KCNS1, CACNG6, SLC12A9, IL10, JUN, MAST4, GZF1, CNTNAP3, UPP1, IL1R1, CTSH, TNNT1, KIAA0319, MMP25, GADD45A, TBC1D12, CYP27A1, UBASH3A, CD8B, NOG, TBKBP1, CD3G, DDIT3, CCDC144A, HLA-DQB2, ANO5, CHI3L2, IQCN, NECAB1, DHRS13, TLR5, RGL3, MYBPC3, BCL2A1, EPHB4, OSM, TMEM88, TMEM263, HBEGF, SLC12A1, AZU1, FSD1, PFKFB2, BTBD19, NBPF10, GNG11, SPX, ADORA3, CEACAM8, NELL2, SMPD3, LIPN, SLC29A1, CFAP46, TBC1D8, HOOK2, EGR1, IL4R, LOXL4, IER2, TREML4, ZNF629, CD3D, IFRD1, AREG, YBEY, FCGR2C, CD300LD, NR4A2, IL18RAP, SPNS3, NTNG2, SHROOM2, CDH1, ZMYND15, PF4V1, TENT5B, SLC8A1, FAT2, PIM3, KNDC1, KCNC4, LILRA6, IRAK3, RNASE2, NBPF26, ANKRD34B, CEBPB, U2AF1, BEST1, GRIP1, DOCK4, LIAT1, MAPT, FLVCR2, ANKDD1A, CYP1B1, NQO2, PRSS33, SIPA1L2, MUC20, ANG, PLOD2, ZNF683, SH3PXD2B, NHSL3, CSRNP1, CXCR3, DEFA3, NSUN7, HRH2, SYP, JUNB, EGR2, HAPLN3, NCOR2, DNAJB13, ORM1, TRIM32, TNFAIP3, DDAH2, H2AC20, LCN8, HK3, NFKBIZ, TDRD9, MYO10, PLXNA2, BTG2, AXL, OLFM4, TYW2, KIAA1958, HR, TRIM9, QSOX1, GCSAML, ITGAX, COL9A3, TRIB1, GSDMD, PPARG, RRAS2, CD40LG, CRABP2, TMOD2, MMP24, PLXDC1, OLFM2, GOLGA8Q, TMIGD3, BCL6, TC2N, GBGT1, ZSWIM6, RNF182, CNIH3, SULT1A1, NAV1, ACP3, CCR4, NR4A1, ASPH, RGPD1, C17orf107, RGL4, CCL3, CR1, VNN1, SLC22A4, SPATA31H1, FAM209A, OSBPL1A, SLC37A3, C1orf226, CXCL5, CD300E, CTSG, PCDH8, HSF5, LTF, RNF39, CCDC17, CRISP3, TNFSF13B, GRIK1, MICAL1, SIT1, ELANE, VASH1, COL18A1, EDAR, EIF4A1, GFRA2, SLC11A1, GADD45G, TRIM25, CCNA1, CAPN13, CLC, XKR3, HECW2
Column: 12672_2022_560_MOESM2_ESM.xlsx-PR_beforevsPD_before_deg_all-gene_name
Caption: Additional file 2

Genes (35): INHBA, CDH1, C5, AGRP, NUDT6, LAT, MC1R, LEFTY1, INSL6, ELANE, LGR4, MAPT, CELA1, AZU1, MDK, FABP5, CTLA4, PTGER3, CRABP2, IL17D, PLXNA1, PTGFR, S100P, BMP8B, MPL, CDC42, POMC, CXCL2, PPARG, CTSE, GNRH1, AVPR2, GDF7, LCN12, FIGNL2
Column: 12672_2022_560_MOESM1_ESM.xlsx-mRNAmatrix-CESC_gene_tumor_inte-id
Caption: Additional file 1

Paper: PMC9519820
